Source: Rummagene, which extracts columns of genes from supplementary tables. Genes are given as human symbols even where the study used another organism, and not in the table's order.

Genes (5): AKT1, ERBB2, ESR1, PIK3CA, PTEN
Column: cancers-14-00310.nxml--Gene

Paper: PMC8773730
